Gene lists read by software from the paper's tables and supplementary files (Rummagene). Names were converted to human gene symbols, whatever the organism studied; row order is not kept.

Genes (10): SULT1C2, SULT1B1, SULT1A1, SULT2A1, SULT1A2, SULT1C3, SULT1E1, SULT1C4, SULT4A1, SULT1A3
Column: v1.xml-Table_I-Gene; v1.xml-Table_II-Gene

Paper: PMC2728805
